Paper: PMC11532359
Source: Rummagene, which extracts columns of genes from supplementary tables. Genes are given as human symbols even where the study used another organism, and not in the table's order.

Column: 41598_2024_77724_MOESM2_ESM.xlsx-Table_S9-gene_name
Genes (85): MED30, KLHL7, DSTN, CCDC74A, FGF8, NPM3, VIT, KRT18, LY6E, ARHGAP29, TPM1, HSPD1, SIX6, TACSTD2, ABHD10, FOXG1, CSDE1, SIX1, S100A10, WNT6, UBE2B, KHDRBS1, ISL1, SUPT16H, PPA1, HSP90AB1, FLOT1, KPNB1, HAPLN1, VGLL1, IMPDH2, BCAM, GNAS, DLK1, DPYSL2, SERBP1, TMEM230, ISYNA1, NR2F2, FAM107A, EIF5, KREMEN2, NELL2, FAM185A, PALLD, SLC2A3, S100A11, DLX5, CXCL14, MYO10, GEMIN2, DHPS, RAB3A, IGFBP7, SIX3, XRN2, SOX2, CYYR1, TFAP2B, KRT8, INSIG1, ANXA3, TMSB10, KRT19, TFAP2A, IGF2BP3, USP44, PITX2, CD99, ISL2, DMRT3, SERTAD3, FADS1, IER2, PERP, SRSF9, APOE, MTFP1, ANXA2, STK16, TMEM123, PDLIM1, H1-0, TMSB4X, CDT1

Column: 41598_2024_77724_MOESM2_ESM.xlsx-Table_S11-gene_name
Genes (86): AKAP12, BRD7, MIMS2, MRC2, PTPRA, FST, COL3A1, MARCKSL1, WSB1, TPM1, GLRX5, FHL2, TBL1XR1, METRN, ID1, COL6A3, CPXM1, RSRP1, FN1, ID2, MLEC, SH3BP5, RALBP1, PCDH10, BNC2, ZFP36L2, CRK, PRTG, NFAT5, EIF4G2, AMOTL2, GAS1, PEG3, SNAI1, H1-10, CXXC5, TXNIP, PRRX1, PTP4A2, KCNQ2, FBN1, TNS2, WDR11, TBX3, INTS6, URI1, ALX4, MAGED2, TRO, DYNC1I2, TRIM28, FIGN, MAB21L2, PMAIP1, ZNF362, GTPBP6, PARD3, CD248, CARM1, SIX1, MYLIP, ZBTB1, GLI3, NDUFA13, SLC16A3, SVIL, P4HA1, ALX3, BOD1, TANC1, NMT1, APOE, N4BP2L2, KHDRBS1, STK24, FARP1, SRSF4, ACSL3, NHERF2, TTC14, DOCK7, MYOF, NOTCH2, CDYL, SCAF11, KRT18
